Paper: PMC7773550
Gene lists read by software from the paper's tables and supplementary files (Rummagene). Names were converted to human gene symbols, whatever the organism studied; row order is not kept.

Column: mmc4.xlsx-A-Table_S3_A_Differently_expressed_genes_FC_1_5_p-value_0_05_in_response_to_HyIL6_MSC_or_HyIL6_MSC
Caption: STAT3 DNA binding, which was significantly enhanced upon HyIL-6 treatment (Figure 6E; Figure S7C; **Table S3**)  Table S3. Differentially Expressed and/or STAT3-Bound Genes in Response to HyIL6, MSC, or HyIL6+MSC Stimulation, Related to Figures 6 and S7
Genes (20): SOCS2, BCL3, H4C12, SREBF1, DHRS3, CCL17, SBNO2, ARL17B, MUC1, FUOM, FAM171A1, COL18A1, PARP9, BCL6, COMMD3-BMI1, GAL3ST4, KRT1, PIM2, SOCS3, JAK3

Column: mmc4.xlsx-A-Unnamed_7
Genes (97): IGSF9B, ERMP1, CCR5, MYOM2, DBP, BACH2, ZSWIM3, PLXND1, PCYOX1L, TSPAN18, BMF, DCBLD1, IQGAP2, LDLR, CBX8, IL10RA, PLEKHG3, ST6GALNAC1, CAMK1D, BBC3, LGMN, IFNG, FCGR3A, COMMD3-BMI1, RAP1GAP2, NHLRC4, GIMAP5, KIF26A, TRIM69, NHSL2, GPRIN3, CTLA4, B3GAT1, HAVCR2, H1-10, RASGRP4, TRABD2A, AGPAT4, SVIL, NFATC3, IL26, CARMIL3, DDIT4, TSPOAP1, ADGRG1, H4C15, PPFIBP2, RORC, CCR2, AUTS2, AQP3, NMU, HS3ST3B1, JAKMIP1, H2BC21, TNF, S100A13, SERTAD1, PAOX, TOGARAM2, TXNIP, PLAC8, LTB, PRR29, E2F2, CCR4, LZTFL1, SLC25A23, TNFRSF10A, IL18R1, ZC3HAV1L, IDO1, PTPN13, SYTL2, CX3CR1, KIAA1671, CACNA1I, TGFBR3, NOTCH2, DUSP5, LAG3, GPR55, GAL3ST4, ATG16L1, SUSD1, GBP1, IFI44, SMAGP, MT2A, CD59, CEMIP2, VCL, GADD45G, SPTB, H4C14, PDCD1, PTPRN2

Column: mmc4.xlsx-A-Unnamed_14
Genes (160): SVIL, H2BC21, TNFRSF10A, E2F2, FURIN, SESN3, TOGARAM2, ZCCHC18, CCL17, APBA2, NRROS, FUT7, CA11, GBP1, ZBED2, JAK3, GTF2H2C_2, ETV6, HIVEP3, ACE, IFITM3, ANK3, LIN7B, FABP5, CCR4, IGFBP3, AUTS2, PLXND1, PCYOX1L, MBNL3, IDO1, H2AC6, FMC1-LUC7L2, FAM53B, TSPAN18, C4orf33, TLE3, HAVCR2, ADGRG1, SPTB, P2RX5, CD28, COMMD3-BMI1, BCS1L, TRIM69, GADD45G, CD300A, CXCR6, TPM4, GIMAP8, DBP, ZFYVE28, IL10RA, CACNA1I, MYC, IL17RB, CX3CR1, HS3ST3B1, NHSL2, CTLA4, GPRIN3, DCBLD1, NOTCH2, NHLRC4, PLEKHG3, MOSPD1, SYTL2, FASLG, SCD, TSPOAP1, ECE2, ERMAP, BMF, SOCS2, PPFIBP2, CEMIP2, HEXIM1, RORC, CXCR3, PRR5L, BCAS4, RPL36A-HNRNPH2, JAKMIP1, PDCD1, LDLR, LTB, TTYH2, PRR29, KIF26A, IFNG, ETFRF1, IFI44, MGAT5, LGMN, SCO2, SUSD1, CARMIL3, FCGR3A, SMOX, TNFAIP8L2-SCNM1, INAFM2, SOCS3, B3GAT1, CD4, SBNO2, TPST2, ITGA6, TNF, NMU, CRIP2, GZMB, BYSL, GIMAP5, CYB561, STRIP2, SFMBT2, SQLE, CHDH, BOLA2, BCL3, LAG3, H1-10, CSF1, PDF, LYSMD1, SMIM14, CCR5, AQP3, RRBP1, PIM2, RASGRP4, IL23A, BBC3, P2RX7, BNIP3L, GZMH, GPR55, ERMP1, PLAC8, ST6GALNAC1, SMAGP, MXD1, VCL, IFITM1, ATG16L1, TIAM1, CEBPD, MYOM2, PTPN13, KLHL28, URB2, AGPAT4, SLCO4A1, SLC39A4, RAP1GAP2, SREBF1, DUSP5, TRABD2A, SOX13, TXNIP

Column: mmc4.xlsx-B-Unnamed_3
Genes (1462): NAXD, SP110, TMEM234, HNRNPH2, SATB1, ROPN1L, LMNB1, HMBOX1, KRI1, ARGLU1, CRHR2, FURIN, ATXN1, CYTH2, ADAR, DMAC1, ACTA2, EFNA5, ST8SIA1, APOL3, SH3RF1, ZNF282, SRSF1, RGS9, SLC35E1, ZAP70, LIMS1, IL10, EEIG1, GLIPR2, CLN5, CRBN, SLC25A44, TGFB1, ABLIM1, SLC39A10, IL20RA, ZNF791, TTBK2, TMSB10, MSRB2, CFAP299, UBAC2, ZNF414, BIRC2, TFG, GPR68, MIDEAS, PPP1R1B, INTS10, STX11, ABRACL, TNFSF13B, EMP3, POTEC, UBE2L3, FBXO32, TEX26, RPS6KA3, CCR6, UGP2, APOL2, DENND4C, UBAP1, MXRA7, IL21R, NIBAN3, PLXNC1, SGK1, SAMSN1, LIMK2, HIVEP3, UBP1, NOP58, SPTSSB, ZC3H4, SMAP2, ETV1, CFL2, ICAM1, DYRK2, PRDM8, CDK6, TGFBR1, ARL6IP5, SND1, NOAZFP, IFNAR1, GZMK, IFI16, HIKESHI, ADGRE5, ANKHD1, SLC38A1, KLLN, KRTAP12-3, RMC1, SUSD6, ETS1, KPNB1, GOLGA7, NRDC, ARHGAP25, CCDC102A, MRPS31, CYBC1, RBM8A, CA5A, PLCXD2, IRF4, PROX2, GRPEL2, OPCML, SLC37A1, RAP1A, FANCG, EDAR, TP53INP1, CCR7, ATP2A2, TNFSF12, CCDC192, CEP162, SERPINB1, CPNE5, GAB3, PDE4D, NOLC1, OR4E1, IL33R, RIN3, NOTCH1, MATCAP2, HBEGF, SPIDR, KAT6A, EDN2, ZNF80, YWHAQ, RPS27A, TC2N, CD82, CLTC, PRRC2C, CD2, SSH2, SBNO2, LRP5, B3GNT6, H4C9, NUCB1, ATOSA, PRKX, TBC1D2B, ARID5A, CSK, DHPS, STOM, PELO, RAB11A, BUB1, CEBPZOS, NBAS, RAB10, TMPRSS2, IL15RA, APOD, CHD8, D2HGDH, ZBTB20, CCNH, MTMR1, SOCS3, C1GALT1, MYH15, CDCA7, NUBPL, ZNF592, TSPAN18, GYPC, ZNF747, EEF1B2, ASXL2, SAR1A, BPIFA3, ANK1, GMPPA, HEATR5A, MBP, TSPAN2, ACOX1, TGFBR2, PRKCQ, UBQLN1, TMEM200A, MAP1LC3B2, SCAF11, ANKRD61, ACOT7, MAPKAPK3, GP5, IFNG, CMTM8, SCML4, ASB2, CCND3, FCMR, S100A11, TARS3, SIGLEC15, RGMA, TMEM235, SLC6A6, SRP54, BCL2A1, PGS1, TENT4B, XPO6, PTPRC, ZC3HAV1, MEF2A, INPP5D, MRPS5, CAMK1D, LRIG1, ZNF558, RNPEPL1, RHOU, DDX3X, C3orf18, C11orf71, PIM1, EPHA4, IQSEC1, OSM, STAT2, NSMCE2, OSBPL9, EPG5, ARIH1, SENP7, SEC31B, SLC44A2, INO80, MYADM, SF3B6, DUSP4, ARL14EP, DNAJB6, CCNL1, SLC43A3, FAM110C, ST6GAL1, VWA5A, DDX21, TNFAIP8, KCTD16, CDKN2AIP, ZNF302, FOXJ2, TASOR, PACS2, RUFY3, IDH3A, IL6R, SOS1, CD5, MCF2L2, IKZF1, MFHAS1, HEPACAM2, APBA2, TPO, CDK11A, SUB1, ROR2, CYP2A7, RAD51B, ADSL, RTKN2, NUDCD3, DOCK3, CSTF2T, STBD1, HK1, USP24, TRAF2, SLC16A13, CDK17, PRKAA1, ZNF683, SDE2, TTC39C, ACSL6, SRP19, VXN, SPAG4, TBL1X, CXCL17, GALM, ARHGAP11A, GNAQ, HPS5, OGT, TMPRSS6, F5, ANKRD17, XRN2, CLEC3B, ASXL1, MCTP2, RAB3GAP1, NDUFB11, RBPJ, CCR1, HAVCR1, TNFAIP3, FAM117A, DNAJB12, CENPM, TNS4, DNAJC2, CDK5RAP1, USP28, ELF4, GZMB, IRF1, MTHFD2, RPS26, PLGRKT, MYO1F, STS, NCK2, IFITM1, NCBP1, PPP6R2, GPR174, HINFP, S100PBP, CBLB, CTSC, RAE1, DUSP5, LPAR3, RUNX2, CDHR1, NSUN7, TRAPPC6A, ABCD2, B4GALT5, DNAJB1, RUNX3, PIK3R5, IKBIP, PRSS35, GPRIN3, TRPC4AP, HAPSTR1, CCSER2, KLF2, ZNF395, NUFIP1, RUNX1, SH2D2A, TPM4, HIVEP2, ESYT1, BORCS5, PROKR1, CDC42EP1, PHTF1, IFNAR2, NIBAN1, CD2AP, APOL1, NMBR, WDFY2, CD47, HDC, DHFR, MUC1, JAKMIP1, NLRP2, POLR3A, HDGFL3, B3GALT2, NFIL3, PLEKHG7, PLXNA4, FHIP2A, FOS, MROH5, CSGALNACT2, CD55, SIPA1L2, COX4I2, PIK3C2B, YAE1, GALNT17, RNF144A, FAM9C, PREP, LMNA, NEK11, PI16, IQGAP2, MYBPC2, NCAM1, BRI3BP, SKAP1, TAF1, GMFG, NFKBIZ, CXCR4, ETV6, KLF6, WSB1, GCNT4, USP9X, LRP10, RMI2, PDGFRB, NABP1, MSN, SLFN5, DHX8, XBP1, PTPN1, ARHGAP35, MPND, RNF32, RPS16, PNKP, CXCR3, INPP5A, TOX2, STAT5B, ZNF92, RAB17, CITED4, CYP2F1, RAC2, EMB, XIRP1, AKTIP, TAF4B, MTRF1L, KCTD6, APOA1, HAT1, LPIN1, STX16, MX2, CTLA4, KIF3B, SLF2, MCL1, KLF13, ZBP1, ZBED5, RALGPS1, NLRP6, COTL1, HOXB4, BCL2L12, SLC7A5, UXS1, GNPDA1, SLC4A8, KDM8, ATF7IP2, HEATR1, CUEDC1, MAP2K3, ENPP6, GGACT, PIK3R1, MVB12A, DLG5, PRR5, TOGARAM2, KIF20A, HMOX2, TBC1D15, CDC42EP3, FNDC3B, FASLG, PHRF1, SLA, PLCL2, UBASH3A, STING1, RAPGEF6, MELK, NMRK1, RGS1, NBN, PSTPIP2, LPIN2, RAP1GAP2, SLC52A1, PICALM, ADTRP, KLHL15, PRR5L, TXLNB, LRIG3, MAP1B, DNAJC5B, GNG2, SSPN, TRIB2, CCDC88C, BATF, LENG9, SLCO3A1, MITD1, SHISA5, ITGB1, SFRP5, GNAI3, CXCL13, PIK3IP1, PUS3, RASGRP1, REXO2, TMEM273, ALPK1, PAG1, SYNE2, CD53, BTAF1, ZFP36, ALKBH2, MEAK7, CDK16, HLF, MAD1L1, LCP2, GNLY, KLF7, TNFSF14, S100B, DNMT3A, LRBA, KRAS, HDAC4, CST7, SNAI3, GAD1, PXN, GIMAP5, GOLPH3, CCR3, IKZF3, PACS1, TBC1D30, UBE2F, NXT1, RNF157, SP1, CBFB, ERMP1, ZNF101, TCF7, ENGASE, LRRC61, ATP6V1G3, SMG7, MARK3, ARPC5L, FHAD1, UNC45B, PTPRO, RPS9, GREM2, MXD4, LIPM, SPRING1, CNOT12, ATR, CLEC16A, DNAJC12, TMEM87A, SERPINB9, DDX23, LRRN3, UTY, PARD3B, CMKLR1, THEMIS, WDR45B, SREBF1, SELPLG, RASSF2, BAG3, SSBP2, MGAT4A, DCP2, USP3, PLEKHB2, AOAH, MED27, TRPS1, PARP16, FLOT2, PPP2R2B, TRERF1, CEP85L, MFN2, PMEPA1, POLR1A, UBR1, COL6A3, OAZ2, TBC1D16, JMJD1C, CD48, MRPL18, TMEM131, MAN1C1, EIF3G, CD3E, MORN3, TMEM185B, TPRG1, HASPIN, TREH, TSHZ2, STAU1, ZFYVE28, RSU1, ZDHHC19, CELA3B, HSCB, PDE4DIP, IQGAP1, AEBP2, RTF1, CDC42SE2, ADGRG5, DPP4, RTL3, FAAH2, ARIH2, PRM1, CCDC196, HDGFL2, GIMAP4, ORC4, IFI35, BCL6, PPTC7, RERE, MALSU1, CAPZB, DNAH17, EIF2AK3, H4C1, CERS4, HENMT1, NAA35, RAPGEF1, P2RX7, SMAD7, PRPS2, SEPHS2, MRFAP1, VAMP4, PRRC2B, ENPP2, SVIL, ITGAX, SMG6, TMEM131L, CD96, TRARG1, MYNN, NEK7, AP3M2, TMEM123, IRF9, CCDC102B, TMEM230, UFL1, CAMK2G, METRNL, PRMT1, PPP1CC, GFI1, TMCC2, TRAFD1, PA2G4, ARID5B, SEL1L3, TIAM1, EVL, NTRK1, GNGT2, KLF9, DTD2, GRK6, BCLAF1, SLC4A5, ATP12A, EML4, MED15, C1RL, LRRC8C, IQCK, ADGRE1, GGTLC1, DENND2D, TNFRSF1A, BHLHE40, TRIM47, CRYBG1, CPVL, ICA1, RAB11FIP2, UBE2L6, RIPOR2, BTD, SETX, COLQ, KLC1, KCNN3, PPP1R16B, INTS8, NMRAL1, KDSR, KIAA0319L, SPARCL1, FCGBP, S1PR4, HDAC9, ITGAM, SNX15, STK17B, OSTF1, ERN1, RPS6KA1, COQ2, HEMK2, CLDN24, SMU1, CFAP126, PLEKHG3, CABLES1, YWHAG, GAL3ST2, RFPL1, EIF1, NT5E, SOD2, CEMIP2, CLIC5, SELENOH, STAG2, UBE2B, TRAF1, ARHGAP18, SRPK2, GIMAP8, ALDH3A1, BICDL1, PARP11, PABPC1, GRB7, SH2D4A, AAGAB, RTN4, IL23R, CXXC5, STOML1, EIF4A3, TMEM126B, EMILIN3, TEX48, ZNF688, PTP4A2, RPS15A, ARHGEF6, SYF2, TNRC6B, CD28, CTU1, GADD45B, TMEM256, H4C8, WIPF1, PTAFR, PTPN14, TIMM17B, TMEM140, TACO1, SECTM1, DEF6, IL32, ULK3, SLC35G3, JPT1, FNIP2, FYN, FGD3, SLAMF6, FOXP1, PTGER4, ZNF143, EDEM2, VPS13D, RASA2, CASK, CHD7, SDK1, HIPK2, KMT2E, ARHGEF1, PLEKHO2, ZFP36L2, TRADD, SCN4A, PIP4K2A, GZMA, SDK2, BCL2L14, OR10AD1, ZBTB7A, KIF11, BIRC3, VAV1, GPR18, ATP8B4, OSBPL3, VOPP1, MXI1, CDRT15, TLNRD1, ST3GAL1, HLCS, KIAA1549, SLC1A2, POLR3GL, SPTY2D1, SLFN11, ZZEF1, APOL6, GINS4, CPD, KBTBD2, DGKA, PLSCR1, ECE1, UBXN8, HDAC7, TAB2, S1PR1, CPNE2, FERRY3, IVNS1ABP, PRDM2, S100Z, GSDMD, SOCS1, ZMYM5, ICOS, C5orf58, PIK3CD, PSMC6, KCNAB2, SNRNP27, ST6GALNAC3, IL31RA, XYLT1, CREG2, SH2D3A, RANBP3, RCC1, RRAS2, SAE1, BAK1, FOSL2, PRR29, ACOXL, C11orf58, TIMD4, IDH2, CHRAC1, PHF11, SETBP1, CLDND1, RAB29, PSMB3, SYTL2, SLC34A1, C6orf89, EIF2D, STK35, PTPN2, DAZAP2, RBL2, DGLUCY, PTPRE, GPR132, SLC25A19, LCK, ANK3, CCL5, TMEM106B, KANTR, LOXL1, RPL28, NSUN6, PCNX2, EGR2, ERAP1, OGN, CNDP2, NDUFB9, TMEM184B, BACH2, PCNX1, FHIT, RNASET2, FBXO5, DMRT2, NEK10, AIM2, ANKDD1A, ZFP36L1, STK10, CSGALNACT1, MIIP, ABHD3, JAK3, STAT3, RBM26, ZNF141, CD9, FYCO1, SRF, PDCL3, EGLN3, ZNRF2, IL6, TMPRSS4, HAUS6, GPR160, ELOC, KIAA0040, ACTR3, PIBF1, BCL2L11, AFF1, TRABD2A, FAM169A, WDR81, CDK5RAP2, NEURL1, PRCD, PRKCH, BCL11B, GBP1, MZB1, INPP4B, TIFA, MED8, ERI1, CRTC3, CCR4, DDIT4, ADAM19, CENPP, SLC16A7, FAM187B, FUZ, DBH, NUDCD2, NKG7, DSTN, CXorf58, SLAMF1, LATS2, TRAPPC10, SERINC5, RNF213, TBC1D1, TNIK, KLF12, SLC75A1, CATSPER4, CUBN, SLAMF7, RGS16, HECA, CDC37, BPGM, DAGLB, MPZL3, KRT2, DLG1, CDKN1B, NUP160, ICAM2, MCM3, KLHDC7B, CLEC2A, CEACAM21, H3C2, CDKL4, TUT1, CD300A, RASA3, GNG10, BIN2, THAP3, PALM2AKAP2, FBXO10, SPAG6, PATJ, SEMA4D, CD63, PPP1R9B, SNAPC4, GPR171, NUPR1, LDLRAD4, SPATA24, RPS6KC1, CHDH, ABRA, CYTIP, FNDC9, GMDS, HSPE1-MOB4, ERGIC2, PBX4, PPP6R3, RCSD1, GNE, IGF2R, NYX, TNFSF8, ARHGEF7, ZNF473, HELB, TRIM33, ADAT2, ADAT3, IL7R, MRPL24, SLC71A1, CBFA2T3, RFK, C16orf82, ELP3, KIAA0825, SEC14L1, VGLL4, KCNMB1, AGTPBP1, ARHGEF3, CYFIP2, JAK2, ATP1A1, ABTB3, ACSF3, LAMA2, ADCY9, ELAC2, BHLHE23, TBC1D31, PITPNC1, TSPAN14, FAM193A, ABCA1, AGPAT3, CHSY1, GBP5, PNPO, FNDC3A, CREM, PNRC1, ST8SIA4, AKT2, RBMS1, HAPLN3, CNN2, POC1A, TRIB3, DLGAP4, MYO1C, ESM1, CHST11, PTGIS, PLCL1, NNMT, ASCC2, CDC7, SNX20, FAM111A, PRF1, NPC1, CCDC47, TMSB4X, RTL5, ZNF460, DOCK9, SURF4, VAMP2, FOXO1, CCN4, RFESD, USE1, MBOAT4, RBM17, BATF3, COX14, GRK5, PSMA1, KDM4C, PTPN6, FLI1, LMBRD1, RABGGTB, RAB33B, TMPPE, CDKN2B, SAXO6, TNIP3, UBASH3B, IFT38, KIAA0586, SSTR3, IRX1, RNF44, SMCR8, AKAP13, AMZ2, MED16, PRP4K, ANAPC13, FYB1, CFAP54, CD226, DTHD1, RANGAP1, OTUD5, GPR15, ESYT2, SREBF2, ZNF267, BCL2L10, IWS1, TMEM156, BCL2, MYO18B, PREX1, XCR1, TENT5C, ACVR2A, ACVR1, MGAT5, NFATC3, CLEC18B, TANK, SUN5, ANXA2R, PNKD, SFXN1, SLC44A1, CELF2, ING1, NLRC5, WNK1, RAPH1, ANTXR2, SNRNP70, RANBP9, NSMAF, GIMAP2, LY6D, CCDC57, C12orf76, ULBP2, CABP7, AXDND1, WNT11, CASP8, CD180, BTG2, KCTD18, DCAF11, CAMK4, ASB8, ARMH1, SAP30, STAT5A, STAT6, KCNA2, PMF1, AGO2, LMOD3, SAMD4A, ACTN4, PARP8, UBALD2, VPS33B, ARSA, SLC2A8, NOSIP, TGFBR3, SMAD3, TXK, ITPRIPL1, SNTB1, FXYD2, PKDCC, IPO8, CXCR6, THAP4, ITGA6, SLC30A6, PGF, IL22RA2, INPP4A, LDLR, HMHB1, ABHD17B, ST6GALNAC1, PARP1, AP3D1, ITPKA, HAS2, AZI2, CDH13, GTPBP8, PTPRCAP, SPATA6L, THRAP3, AZIN2, LYRM1, AGA, E2F3, GRAP2, IPCEF1, CBS, APOBEC1, KIF2A, GSDME, SACK1D, BCL9, TBC1D20, TRAT1, HUWE1, CYTH1, EOMES, NGRN, CTSH, IL18RAP, TACC3, ITK, SLAMF8, SRSF5, LINS1, PIM2, H4C5, CCDC134, ELK3, DYDC2, PDE4B, MTMR12, PTGER2, CLNS1A, CMTM7, DNAJC18, SUV39H1, NEB, GLMN, PPP1R3F, ARHGAP11B, ETHE1, SNX10, BCR, SLC25A11, PLEKHF1, LAPTM4A, ZC3H3, TRIM22, COPE, ZC4H2, MVP, CAMK2D, IL36R, DRC10, ITGAE, MON1B, MAF, CR1L, FAM107B, DUSP6, GRK2, RRAGB, NAIF1, INCENP, TNFSF10, GIMAP6, CEP128, ARRDC2, SCYL3, GLRX, SPTLC1, CCND2, ARID1A, VDR, NDUFAF6, NOS2, ATF2, PSMD8, C11orf24, SELL, CNP, TCN1, LCP1, RSAD2, NDRG1, TRIM14, CSF2, FAM167A, SLC2A3, EHBP1, IDI1, RHOH, TMCC3, PRXL2B, ATP2B4, MGAT1, TMEM43, ARHGAP30, BMP10, TTC39B, IFIT3, EFHC2, UBE2V1, GRM4, SFMBT2, ME3, TADA2A, GAB2, CTSL, NUCB2, ZNF438, PPIF, SUSD3, LITAF, NUB1, VASP, IER2, XRN1, LIMD1, ATP6AP2, IL4I1, PPP1R2, TMEM116, IL19, ERAP2, CHST15, TLK1, LY96, SMIM3, FDXR, ARHGAP15, ENTPD3, SHISAL2A, MORC3, FTSJ1, SLC30A7, RAB43, DAPK2, CARS1, SMNDC1, FA2H, ANKRD46, ZBTB10, THBS1, FLT3LG, NDUFV2, CPEB4, RLIM, MAN1A1, LIPC, HINT1, NFATC2, LGALS3, NR4A1, PPFIBP2, IL3, DOLPP1, PRDM1, DUSP16, FGD2, CGGBP1, HACE1, PDK1, SASS6, TK2, PRG4, HEG1, MAP3K10, TREML2, UGCG, ZDHHC18, TBL1XR1, CUX2, VANGL2, ARF6, ADAMTS12, DIO3, CCDC185, RCL1, LDHD, ZFAND6, DCAF1, SH3KBP1, ETFBKMT, HSPA13, SEC16A, GOLGA1, MIA3, R3HDM4, TAF1D, F2R, STK17A, CXCR5, TOB1, ANGPTL2, GIMAP7, PLCG2, SAMD3, GNB2, CFLAR, NDST2, GPR82, FBXW11, EPS8L3, RCBTB2, SORL1, WIPI1, GMPR, AP5Z1, SMG1, APOBEC3H, JPH2, ZNF793, PEX5, SULT1B1, SP140L, ANKRD11, CTNNA3, CNOT6L, BLOC1S6, MED7

Column: mmc4.xlsx-B-Unnamed_8
Genes (355): COX4I2, SIPA1L2, TNFSF10, PLEKHG3, SBNO2, TMPRSS6, KDSR, SP140L, PACS2, PDE4DIP, ST3GAL1, NRDC, SPTY2D1, TMPRSS4, KRAS, SNAPC4, COQ2, STAT2, HSCB, TANK, S100B, RSAD2, TBC1D15, FYCO1, UBASH3B, RASA3, SEC31B, KBTBD2, ARHGEF3, HAPSTR1, EDN2, CCDC47, ST6GALNAC3, GAB2, RSU1, CDC42EP3, ST8SIA4, EOMES, FHIP2A, CAPZB, APOD, MGAT4A, PALM2AKAP2, CDC42SE2, DBH, HDGFL3, TPO, MTHFD2, STK35, IKZF3, NCK2, ACTR3, PBX4, SAXO6, CYBC1, LINS1, RASA2, SERPINB1, SLC16A13, MX2, YAE1, WNK1, CDC42EP1, ALKBH2, USP3, SREBF1, APOL2, SULT1B1, IKZF1, PLGRKT, NDRG1, INTS10, PPP6R3, ZZEF1, CD180, UBE2L6, NUCB1, EPS8L3, STK17A, ZNF302, SATB1, RHOH, PRG4, TMSB10, MRPS31, FASLG, AP3M2, ESYT2, PRM1, DOCK3, IL21R, HENMT1, HDAC7, MON1B, IL33R, STAT5B, PRKCQ, SOCS1, TMEM185B, SMU1, PRDM1, ZFYVE28, BATF, BIRC3, CCR7, PUS3, FOS, EDAR, HIVEP2, SLC44A2, SLC35E1, ABRA, RTL3, TNFAIP8, ZDHHC19, ARID5A, CHST11, CASP8, PPP1R16B, SCAMP4, TFG, CDK5RAP2, CRBN, ZNF80, SELL, TK2, CTNNA3, TBC1D1, FAM107B, SUN5, GPR174, SH2D3A, EIF2D, CXCR5, RTKN2, RMC1, CMTM7, MAF, TNFSF12, SCYL3, GRK5, ANKDD1A, PIM1, DNAJB6, LIMS1, TAF4B, LPIN1, PAG1, FAM117A, PMF1-BGLAP, SSH2, MVP, F5, PDE4D, SLC25A44, CELF2, STAT5A, CDKL4, SETBP1, C3orf18, KIAA0586, FGD2, SCML4, ITK, SLC1A2, IL15RA, MEF2A, CLEC16A, DYRK2, TENT5C, ICOS, FAM9C, ABCA1, ZNF101, SIGLEC15, PGS1, SOS1, DAZAP2, SSTR3, TMEM235, ZNF282, NUDCD3, HMBOX1, FERRY3, TMEM256, PSMC6, TRIB2, IL22RA2, C12orf76, GZMK, DPP4, GIMAP5, FURIN, OR10AD1, BCL2L14, ZNF460, CATSPER4, SLF2, GREM2, GALM, INPP5D, RBPJ, GRM4, CUX2, STING1, ITGA6, KLF2, RAPGEF6, SP110, EFHC2, PTPRC, OTUD5, RNF213, ABTB3, LRP10, CXCR4, PIK3CD, KLF13, DDIT4, SOCS3, MCTP2, SELPLG, SHISAL2A, GRK6, SLFN5, EVL, STX16, ERN1, TPM4, ZNF592, LDLR, TBC1D31, PIM2, DUSP5, BACH2, SYTL2, TMEM230, FBXO32, TC2N, STAT3, MRPS5, GIMAP7, TMEM140, EGLN3, CXorf58, PREX1, TMEM200A, ARHGAP11B, COTL1, ZC3H4, SYNE2, NOSIP, DDX21, RPS6KA3, PTPN2, ADAM19, TRABD2A, SACK1D, SUB1, SGK1, PRCD, GPR15, LATS2, SLC71A1, ZNF414, RNF144A, ZNF267, JPH2, INPP4B, PIK3C2B, LPAR3, ZNF473, NOTCH1, RGS1, CMTM8, VWA5A, HEATR1, MYO18B, IDI1, MATCAP2, APBA2, IL32, TCF7, CRTC3, CXCR6, RAB3GAP1, CAMK4, CLIC5, RNF157, PDE4B, UHRF2, CDH13, TACO1, KIAA0040, SDK2, GGTLC1, GSDMD, DUSP16, LDHD, RGS9, TIAM1, GIMAP2, UBXN8, NSUN7, ZDHHC18, ARID5B, SLAMF1, SMNDC1, ITPRIPL1, S100A11, CFLAR, ACSL6, TMEM106B, CENPP, IFI16, SPRING1, UGP2, CEP162, CD28, CYTIP, ICA1, JAKMIP1, XCR1, AIM2, SRF, PPTC7, RRAS2, ARPC5L, STOM, RIPOR2, ANK1, VDR, LYRM1, TRARG1, THEMIS, WDFY2, ARHGAP25, PPP1R9B, PATJ, XBP1, PICALM, BCL6, ZC3H3, MYNN, IFNG, SMG6, KIF20A, MYADM, PCNX1, XRN2, TNS4, ETV6, FXYD2, TNIP3, PHF11

Column: mmc4.xlsx-B-Unnamed_13
Genes (9): MED16, KIF20A, DOCK3, STAT3, AIM2, CD180, RNF213, CRTC3, IRF9
